Paper: PMC9619587
Source: Rummagene, which extracts columns of genes from supplementary tables. Genes are given as human symbols even where the study used another organism, and not in the table's order.

Column: ciac796_supplementary_data.docx-2-Marker
Caption: assay (ELISA) against SARS CoV-2 spike as described previously [2]. Full details are in **Supplementary Materials**  Click here for additional data file
Genes (10): CCR6, CD14, CD19, CD4, CD69, CD8A, CXCR3, CXCR5, ENTPD1, TNFRSF9
